Gene lists read by software from the paper's tables and supplementary files (Rummagene). Names were converted to human gene symbols, whatever the organism studied; row order is not kept.

Genes (5): CD34, CD44, GFAP, MAP2, NT5E
Column: SCI2018-2683969.nxml--Target

Paper: PMC5971302
